Paper: PMC11383180
Source: Rummagene, which extracts columns of genes from supplementary tables. Genes are given as human symbols even where the study used another organism, and not in the table's order.

Column: jciinsight-9-177588-s036.pdf-3-WIPI3
Genes (8): PRDX1 GRN TRIM21 CPVL DCTN5 SEPTIN7 PHB1 NPM1

Column: jciinsight-9-177588-s036.pdf-4-Gene
Genes (7): HRURF APCDD1 DSG4 LIPH EPS8L3 CDSN KRT74

Column: jciinsight-9-177588-s036.pdf-5-LPAR6
Genes (5): SNRPE KRT25 LSS RPL21 KRT71
